Paper: PMC6711710
Source: Rummagene, which extracts columns of genes from supplementary tables. Genes are given as human symbols even where the study used another organism, and not in the table's order.

Column: elife-46754-supp2.xlsx-TableS14-Gene_1
Caption: and 136 genes that are both SSDs and WGDs (henceforth referred to as 2D) (**Supplementary file 2**)  Supplementary tables for this work.Table descriptions can be found in Supplementary file 1
Genes (425): ABI1, ABI3, ABL1, ACSL1, ACTB, ACTN1, ACTN2, ADCY5, AHCYL2, AHNAK, AKR7A2, AKT2, AKT3, ALAS1, ALDH1A1, ALDOB, ALDOC, AMOTL2, AMPD2, ASCL3, ATF6, ATP6V1C2, ATXN1, AURKC, AXIN1, BACH2, BAIAP2L1, BAIAP2L2, BCAR1, BEX3, BHMT2, BIRC3, BNIP2, BNIP3L, BRMS1L, BTK, CAMK2A, CAMK2B, CAMK2D, CASP3, CASS4, CBFA2T2, CBL, CCDC102A, CCNT2, CDC20, CDC34, CDK11A, CDK14, CDK2, CDK2AP1, CHD5, CHMP1A, CHMP4C, CLK1, CLK2, CLK4, CLOCK, COPG2, CREB3, CREB3L3, CRMP1, CRYAB, CRYBB1, CSNK1A1, CSNK1D, CSNK1G2, CSNK1G3, CSNK2A2, CTBP1, CTPS2, CUL4A, DACH2, DAPK2, DAPK3, DDX39A, DLG3, DNM1, DNM2, DOCK8, DOK1, DPYSL2, DVL1, DYNLL1, DYNLT1, EFS, EHD2, EHD3, EIF4A2, ELAVL1, ENAH, ENC1, ENOX1, EPHB2, EPHB6, ESRRA, ESRRB, EXOC6, EZR, FAM161B, FBP2, FBXW11, FER, FEZ1, FGFR2, FGFR3, FGR, FHL2, FHL5, FHOD3, FLT1, FLT3, FLT4, FMR1, FTL, FUNDC1, FXR1, GAPDHS, GFAP, GFOD2, GGA1, GIPC1, GIPC2, GMPR2, GNAT1, GPSM2, GRHL1, GRHL2, GRK4, GRK6, GSTO2, HCK, HCN2, HCN3, HCN4, HERC3, HERC6, HIP1, HIPK2, HNF4A, HNRNPA1, HNRNPA2B1, HNRNPC, HNRNPH2, HNRNPH3, HNRNPL, HNRNPUL1, HOMER3, HOOK1, HOOK2, HOXA1, HOXD9, HSP90AA1, HTRA2, ID2, IFIT3, IKZF2, IKZF3, IMPDH1, IRAK2, ITCH, ITK, JAKMIP1, JAKMIP2, JDP2, JUNB, JUND, KATNAL1, KCNA2, KCNAB2, KCTD10, KDM2B, KHDRBS1, KHDRBS2, KIFC3, KIT, KLC3, KLC4, KLHL2, KRT18, KRTAP10-1, KRTAP10-12, KRTAP10-9, KRTAP3-3, L3MBTL1, L3MBTL4, LCK, LDHA, LDHB, LIMK1, LMNA, LMNB1, LMX1B, MAF, MAFA, MAP2K2, MAP2K3, MAP3K10, MAP3K2, MAP4K1, MAP4K3, MAP4K5, MAPK8, MAPK9, MAPKAPK3, MAPRE3, MARK2, MARK3, MARK4, MAT1A, MBD3, MEIS2, MET, MKRN1, MKRN2, MOAP1, MRFAP1L1, MSX2, MX1, MYOC, MYOT, NAB1, NCOR1, NDE1, NEDD4L, NEK6, NFIB, NFIX, NHERF2, NKAP, NME3, NOS1, NR2C1, NR2F1, NR2F6, NRL, NSD2, NT5C2, PACSIN2, PAFAH1B3, PAK3, PAK4, PDGFRA, PDGFRB, PDIA2, PDILT, PDK2, PDK4, PFKP, PHC1, PHC2, PHOX2B, PIAS1, PIAS2, PIM1, PKD2L1, PKD2L2, PKN1, PKN2, PLPP5, POU3F2, PPFIA1, PPFIA4, PPP1R16B, PPP2R5A, PPP2R5B, PRDX1, PRKAG2, PRKAR1A, PRKCA, PRKCG, PRKCH, PRKCQ, PRKCZ, PRKD2, PRKD3, PRMT8, PROKR2, PRPF40B, PRPSAP2, PRUNE2, PSEN1, PSMA7, PSMB5, PSPC1, PTBP1, PTBP2, PTK2B, PTPRS, PUM2, PYGL, PYGM, PZP, RABEP1, RBFOX1, RBFOX2, RBM23, RBMX, RC3H2, RCBTB1, RDH11, REEP6, REL, RELB, RFFL, RHOBTB2, RHOXF2, RILPL2, RNF114, RNF126, RNF128, RNF13, RNF130, RNF43, RNFT2, ROPN1, ROR2, RPS6KA2, RTN3, RTN4, RUFY1, RUFY3, S100P, SDC1, SDC3, SDC4, SEC23A, SEPTIN1, SEPTIN3, SEPTIN4, SFPQ, SGK2, SGK3, SH3RF1, SHMT1, SMAD5, SMAD7, SMAD9, SMN1, SMURF2, SNAP23, SNCA, SORBS1, SOX6, SP100, SPRY2, SPTB, SPTBN1, SRSF11, SRSF9, SS18, STAT1, STAT3, STAT4, STAT5A, STAT6, STK24, STK38, STK4, STX1B, SYN1, TAF4, TARS1, TCF3, TFCP2, TIE1, TLE2, TLE3, TLE4, TLE5, TLE6, TLK2, TMCC2, TNFAIP1, TNK2, TNKS2, TP63, TP73, TPD52, TPD52L2, TPM3, TRAF5, TRAPPC2, TRIM11, TRIM2, TRIM54, TRIM6, TRIM9, TRIP10, TSC22D1, TSPOAP1, TSSK2, TXK, TXLNA, TXLNG, UAP1, UBA1, UBASH3B, UBE2D1, UBE2D3, UBE2E3, UBE2Q2, UBQLN1, UCK1, ULK2, UPP2, USF2, USP2, USP4, VASP, VIM, VRK1, VRK2, WDR62, WWC1, YWHAQ, YWHAZ, ZAP70, ZBED8L, ZC3H12A, ZKSCAN4, ZMYM2, ZNF24, ZNF250, ZNF417

Column: elife-46754-supp2.xlsx-TableS14-Gene_2
Caption: and 136 genes that are both SSDs and WGDs (henceforth referred to as 2D) (**Supplementary file 2**)  Supplementary tables for this work.Table descriptions can be found in Supplementary file 1
Genes (424): A2M, ABI1, ABI2, ABL2, ACSL6, ACTG1, ACTN2, ACTN4, ADCY6, AHCYL1, AHNAK2, AKR7A3, AKT1, ALAS2, ALDH1A3, ALDOA, AMOT, AMPD3, ASCL4, ASCL5, ATCAY, ATF3, ATF6B, ATP6V1C1, ATXN1L, AURKB, AXIN2, BACH1, BAIAP2, BEX5, BHMT, BIRC2, BMI1, BNIP2, BNIP3, BNIPL, BRMS1, BTRC, CAMK2D, CAMK2G, CASP7, CASTOR1, CBFA2T3, CBLB, CBLC, CCDC102B, CCNT1, CDC20B, CDK11B, CDK15, CDK2AP2, CDK3, CHD3, CHMP1B, CHMP4A, CLK3, CLK4, COPG1, CREB3, CREB3L4, CRYAA, CRYBB2, CSF1R, CSNK1A1L, CSNK1E, CSNK1G1, CSNK1G3, CSNK2A1, CTBP2, CTPS1, CUL4B, DAPK1, DAPK3, DDX39B, DES, DLG4, DNM1, DNM3, DOCK7, DOK3, DPYSL2, DPYSL3, DPYSL4, DVL3, DYNLT3, EFS, EHD1, EHD2, EHD4, EIF4A1, ELAVL2, ELAVL4, ENOX2, EPHB1, EPHB2, EPHB3, ESRRG, EVL, EXOC6B, FAM161A, FBP1, FES, FEZ2, FGFR3, FGFR4, FHL3, FHOD1, FIP1L1, FLT3, FNBP1, FNBP1L, FTHL17, FUNDC2, FXR1, FXR2, GAPDH, GFAP, GFOD1, GGA3, GIPC2, GIPC3, GMPR, GNAZ, GPSM1, GRHL3, GRK5, GSTO1, HCN1, HCN3, HCN4, HERC4, HERC5, HIP1R, HIPK3, HNF4G, HNRNPA1, HNRNPA1L2, HNRNPA3, HNRNPCL1, HNRNPF, HNRNPH1, HNRNPLL, HNRNPUL2, HOMER1, HOMER2, HOOK1, HOOK3, HOXB1, HOXC9, HOXD1, HSP90AB1, HTRA1, ID1, IFIT2, IKZF1, IKZF3, IMPDH2, IRAK1, ITK, JAKMIP2, JAKMIP3, JUN, KATNA1, KCNA4, KCNAB1, KCNAB3, KCTD10, KCTD13, KDM2A, KDR, KHDRBS1, KHDRBS3, KIFC2, KIT, KLC1, KLC2, KLHL25, KLHL3, KRT12, KRT16, KRT20, KRTAP10-11, KRTAP10-3, KRTAP10-4, KRTAP10-5, KRTAP3-2, L3MBTL3, LCK, LDHA, LDHC, LIMK2, LMNA, LMNB2, LMX1A, LYN, MAFB, MAP2K1, MAP2K6, MAP3K11, MAP3K3, MAP4K1, MAP4K2, MAPK10, MAPK8, MAPKAPK2, MAPKBP1, MAPRE1, MAPRE2, MARK1, MARK3, MAT2A, MBD2, MEIS1, MKRN3, MRFAP1, MSN, MST1R, MSX1, MX2, MYPN, NAB2, NCOR2, NDEL1, NEDD4, NEDD9, NEK7, NFIA, NFIB, NFIC, NHERF1, NKAPL, NME4, NONO, NOS3, NPAS2, NR2C2, NR2F2, NSD1, NT5DC4, OLFM1, P4HB, PACSIN1, PAFAH1B2, PAK2, PDGFRA, PDK1, PFKL, PHC3, PHOX2A, PIAS2, PIAS3, PIAS4, PIM3, PIP4K2C, PKD2, PKN3, PLPP4, PNMA1, POU3F1, POU3F3, PPFIA3, PPP1R16A, PPP2R5E, PRDX2, PRKAG1, PRKAR1B, PRKCB, PRKCD, PRKCE, PRKCI, PRKD1, PRMT1, PROKR1, PRPF40A, PRPSAP1, PSEN2, PSMA8, PSMB8, PSPC1, PTBP2, PTBP3, PTK2, PTPRD, PUM1, PYGB, RABEP2, RALYL, RBFOX2, RBFOX3, RBM39, RBMXL1, RC3H1, RCBTB2, RDH12, REEP5, RELA, RHOBTB1, RHOXF2B, RILP, RIMBP2, RNF128, RNF138, RNF149, RNF150, RNF166, RNF167, RNF34, RNFT1, ROPN1B, ROR1, RPS6KA1, RPS6KA3, RTN1, RTN3, RUFY1, RUFY2, RUNX1T1, S100Z, SDC2, SEC23B, SEPTIN1, SEPTIN12, SEPTIN5, SEPTIN9, SFN, SGK1, SH3RF2, SH3RF3, SHMT2, SMAD1, SMAD3, SMAD6, SMN2, SMURF1, SNAP25, SNCG, SORBS2, SOX5, SP140, SPRY1, SPRY3, SPRY4, SPTBN1, SPTBN2, SRC, SREK1, SRSF1, SS18L1, STAT2, STAT3, STAT4, STAT5B, STAT6, STK25, STK26, STK3, STK38L, STX1A, SYK, SYN3, TAF4B, TARS3, TCF4, TEC, TEK, TLE1, TLE3, TLE4, TLK1, TMCC1, TNK1, TNKS, TP53, TP73, TPD52L1, TPD52L2, TPM2, TRAF3, TRAPPC2B, TRIM17, TRIM3, TRIM5, TRIM55, TRIM63, TRIM67, TSC22D2, TSC22D3, TSSK1B, TXK, TXLNB, UAP1L1, UBA7, UBASH3A, UBE2D2, UBE2D3, UBE2E1, UBE2N, UBE2Q1, UBE2R2, UBP1, UBQLN2, UBQLN4, UCK2, UEVLD, ULK1, UPP1, USF1, USP15, USP21, VRK1, VRK3, WWC2, WWP2, YWHAB, YWHAZ, ZBED11, ZC3H12D, ZKSCAN3, ZMYM3, ZMYM4, ZNF34, ZNF396, ZNF587, ZNRF3

Column: elife-46754-supp2.xlsx-TableS14-Gene_name_1
Caption: and 136 genes that are both SSDs and WGDs (henceforth referred to as 2D) (**Supplementary file 2**)  Supplementary tables for this work.Table descriptions can be found in Supplementary file 1
Genes (427): ABI1, ABI3, ABL1, ACSL1, ACTB, ACTN1, ACTN2, ADCY5, AHCYL2, AHNAK, AKR7A2, AKT2, AKT3, ALAS1, ALDH1A1, ALDOB, ALDOC, AMOTL2, AMPD2, ASCL3, ATF6, ATP6V1C2, ATXN1, AURKC, AXIN1, BACH2, BAIAP2L1, BAIAP2L2, BCAR1, BEX3, BHMT2, BIRC3, BNIP2, BNIP3L, BRMS1L, BTK, CAMK2A, CAMK2B, CAMK2D, CASP3, CASS4, CASTOR2, CBFA2T2, CBL, CCDC102A, CCNT2, CDC20, CDC34, CDK11A, CDK14, CDK2, CDK2AP1, CHD5, CHMP1A, CHMP4C, CLK1, CLK2, CLK4, CLOCK, COPG2, CREB3, CREB3L3, CRMP1, CRYAB, CRYBB1, CSNK1A1, CSNK1D, CSNK1G2, CSNK1G3, CSNK2A2, CTBP1, CTPS2, CUL4A, DACH2, DAPK2, DAPK3, DDX39A, DLG3, DNM1, DNM2, DOCK8, DOK1, DPYSL2, DVL1, DYNLL1, DYNLT1, EFS, EHD2, EHD3, EIF4A2, ELAVL1, ENAH, ENC1, ENOX1, EPHB2, EPHB6, ESRRA, ESRRB, EXOC6, EZR, FAM161B, FBP2, FBXW11, FER, FEZ1, FGFR2, FGFR3, FGR, FHL2, FHL5, FHOD3, FLT1, FLT3, FLT4, FMR1, FTL, FUNDC1, FXR1, GAPDHS, GFAP, GFOD2, GGA1, GIPC1, GIPC2, GMPR2, GNAT1, GPSM2, GRHL1, GRHL2, GRK4, GRK6, GSTO2, HCK, HCN2, HCN3, HCN4, HERC3, HERC6, HIP1, HIPK2, HNF4A, HNRNPA1, HNRNPA2B1, HNRNPC, HNRNPH2, HNRNPH3, HNRNPL, HNRNPUL1, HOMER3, HOOK1, HOOK2, HOXA1, HOXD9, HSP90AA1, HTRA2, ID2, IFIT3, IKZF2, IKZF3, IMPDH1, IRAK2, ITCH, ITK, JAKMIP1, JAKMIP2, JDP2, JUNB, JUND, KATNAL1, KCNA2, KCNAB2, KCTD10, KDM2B, KHDRBS1, KHDRBS2, KIFC3, KIT, KLC3, KLC4, KLHL2, KRT18, KRTAP10-1, KRTAP10-12, KRTAP10-7, KRTAP10-9, KRTAP3-3, L3MBTL1, L3MBTL4, LCK, LDHA, LDHB, LIMK1, LMNA, LMNB1, LMX1B, MAF, MAFA, MAP2K2, MAP2K3, MAP3K10, MAP3K2, MAP4K1, MAP4K3, MAP4K5, MAPK8, MAPK9, MAPKAPK3, MAPRE3, MARK2, MARK3, MARK4, MAT1A, MBD3, MEIS2, MET, MKRN1, MKRN2, MOAP1, MRFAP1L1, MSX2, MX1, MYOC, MYOT, NAB1, NCOR1, NDE1, NEDD4L, NEK6, NFIB, NFIX, NHERF2, NKAP, NME3, NOS1, NR2C1, NR2F1, NR2F6, NRL, NSD2, NT5C2, PACSIN2, PAFAH1B3, PAK3, PAK4, PCGF2, PDGFRA, PDGFRB, PDIA2, PDILT, PDK2, PDK4, PFKP, PHC1, PHC2, PHOX2B, PIAS1, PIAS2, PIM1, PIP4K2B, PKD2L1, PKD2L2, PKN1, PKN2, PLPP5, POU3F2, PPFIA1, PPFIA4, PPP1R16B, PPP2R5A, PPP2R5B, PRDX1, PRKAG2, PRKAR1A, PRKCA, PRKCG, PRKCH, PRKCQ, PRKCZ, PRKD2, PRKD3, PRMT8, PROKR2, PRPF40B, PRPSAP2, PRUNE2, PSEN1, PSMA7, PSMB5, PSPC1, PTBP1, PTBP2, PTK2B, PTPRS, PUM2, PYGL, PYGM, PZP, RABEP1, RBFOX1, RBFOX2, RBM23, RBMX, RC3H2, RCBTB1, RDH11, REEP6, REL, RELB, RFFL, RHOBTB2, RHOXF2, RILPL2, RNF114, RNF126, RNF128, RNF13, RNF130, RNF43, RNFT2, ROPN1, ROR2, RPS6KA2, RTN3, RTN4, RUFY1, RUFY3, S100P, SDC1, SDC3, SDC4, SEC23A, SFPQ, SGK2, SGK3, SH3RF1, SHMT1, SMAD5, SMAD7, SMAD9, SMN1, SMURF2, SNAP23, SNCA, SORBS1, SOX6, SP100, SPRY2, SPTB, SPTBN1, SRSF11, SRSF9, SS18, STAT1, STAT3, STAT4, STAT5A, STAT6, STK24, STK38, STK4, STX1B, SYN1, TAF4, TARS1, TCF3, TFCP2, TIE1, TLE2, TLE3, TLE4, TLE5, TLE6, TLK2, TMCC2, TNFAIP1, TNK2, TNKS2, TP63, TP73, TPD52, TPD52L2, TPM3, TRAF5, TRAPPC2, TRIM11, TRIM2, TRIM54, TRIM6, TRIM9, TRIP10, TSC22D1, TSPOAP1, TSSK2, TXK, TXLNA, TXLNG, UAP1, UBA1, UBASH3B, UBE2D1, UBE2D3, UBE2E3, UBE2NL, UBE2Q2, UBQLN1, UCK1, ULK2, UPP2, USF2, USP2, USP4, VASP, VIM, VRK1, VRK2, WDR62, WWC1, YWHAQ, YWHAZ, ZAP70, ZBED8L, ZC3H12A, ZKSCAN4, ZMYM2, ZNF24, ZNF250, ZNF417

Column: elife-46754-supp2.xlsx-TableS14-Gene_name_2
Caption: and 136 genes that are both SSDs and WGDs (henceforth referred to as 2D) (**Supplementary file 2**)  Supplementary tables for this work.Table descriptions can be found in Supplementary file 1
Genes (423): A2M, ABI1, ABI2, ABL2, ACSL6, ACTG1, ACTN2, ACTN4, ADCY6, AHCYL1, AHNAK2, AKR7A3, AKT1, ALAS2, ALDH1A3, ALDOA, AMOT, AMPD3, ASCL4, ASCL5, ATCAY, ATF3, ATF6B, ATP6V1C1, ATXN1L, AURKB, AXIN2, BACH1, BAIAP2, BEX5, BHMT, BIRC2, BMI1, BNIP2, BNIP3, BNIPL, BRMS1, BTRC, CAMK2D, CAMK2G, CASP7, CASTOR1, CBFA2T3, CBLB, CBLC, CCDC102B, CCNT1, CDC20B, CDK11B, CDK15, CDK2AP2, CDK3, CHD3, CHMP1B, CHMP4A, CLK3, CLK4, COPG1, CREB3, CREB3L4, CRYAA, CRYBB2, CSF1R, CSNK1A1L, CSNK1E, CSNK1G1, CSNK1G3, CSNK2A1, CTBP2, CTPS1, CUL4B, DACH1, DAPK1, DAPK3, DDX39B, DES, DLG4, DNM1, DNM3, DOCK7, DOK3, DPYSL2, DPYSL3, DPYSL4, DVL3, DYNLL2, DYNLT3, EFS, EHD1, EHD2, EHD4, EIF4A1, ELAVL2, ELAVL4, ENOX2, EPHB1, EPHB2, EPHB3, ESRRG, EVL, EXOC6B, FAM161A, FBP1, FES, FEZ2, FGFR3, FGFR4, FHL3, FHOD1, FIP1L1, FLT3, FNBP1, FNBP1L, FTHL17, FUNDC2, FXR1, FXR2, GAPDH, GFAP, GFOD1, GGA3, GIPC2, GIPC3, GMPR, GNAZ, GPSM1, GRHL3, GRK5, GSTO1, HCN1, HCN3, HCN4, HERC4, HERC5, HIP1R, HIPK3, HNF4G, HNRNPA1, HNRNPA1L2, HNRNPA3, HNRNPCL1, HNRNPF, HNRNPH1, HNRNPLL, HNRNPUL2, HOMER1, HOMER2, HOOK1, HOOK3, HOXB1, HOXC9, HOXD1, HSP90AB1, HTRA1, ID1, IFIT2, IKZF1, IKZF3, IMPDH2, IRAK1, ITK, JAKMIP2, JAKMIP3, JUN, KATNA1, KCNA4, KCNAB1, KCNAB3, KCTD10, KCTD13, KDM2A, KDR, KHDRBS1, KHDRBS3, KIFC2, KIT, KLC1, KLC2, KLHL25, KLHL3, KRT12, KRT16, KRT20, KRTAP10-11, KRTAP10-3, KRTAP10-4, KRTAP10-5, KRTAP3-2, L3MBTL3, LCK, LDHA, LDHC, LIMK2, LMNA, LMNB2, LMX1A, LYN, MAFB, MAP2K1, MAP2K6, MAP3K11, MAP3K3, MAP4K1, MAP4K2, MAPK10, MAPK8, MAPKAPK2, MAPKBP1, MAPRE1, MAPRE2, MARK1, MARK3, MAT2A, MBD2, MEIS1, MKRN3, MRFAP1, MSN, MST1R, MSX1, MX2, MYPN, NAB2, NCOR2, NDEL1, NEDD4, NEDD9, NEK7, NFIA, NFIB, NFIC, NHERF1, NKAPL, NME4, NONO, NOS3, NPAS2, NR2C2, NR2F2, NSD1, NT5DC4, OLFM1, P4HB, PACSIN1, PAFAH1B2, PAK2, PAK6, PDGFRA, PDK1, PFKL, PHC3, PHOX2A, PIAS2, PIAS3, PIAS4, PIM3, PIP4K2C, PKD2, PKN3, PLPP4, PNMA1, POU3F1, POU3F3, PPFIA3, PPP1R16A, PPP2R5E, PRDX2, PRKAG1, PRKAR1B, PRKCB, PRKCD, PRKCE, PRKCI, PRKD1, PRMT1, PROKR1, PRPF40A, PRPSAP1, PSEN2, PSMA8, PSMB8, PSPC1, PTBP2, PTBP3, PTK2, PTPRD, PUM1, PYGB, RABEP2, RALYL, RBFOX2, RBFOX3, RBM39, RBMXL1, RC3H1, RCBTB2, RDH12, REEP5, RELA, RHOBTB1, RHOXF2B, RILP, RIMBP2, RNF115, RNF128, RNF138, RNF149, RNF150, RNF166, RNF167, RNF34, RNFT1, ROPN1B, ROR1, RPS6KA1, RPS6KA3, RTN1, RTN3, RUFY1, RUFY2, RUNX1T1, S100Z, SDC2, SEC23B, SFN, SGK1, SH3RF2, SH3RF3, SHMT2, SMAD1, SMAD3, SMAD6, SMN2, SMURF1, SNAP25, SNCG, SORBS2, SOX5, SP140, SPRY1, SPRY3, SPRY4, SPTBN1, SPTBN2, SRC, SREK1, SRSF1, SS18L1, STAT2, STAT3, STAT4, STAT5B, STAT6, STK25, STK26, STK3, STK38L, STX1A, SYK, SYN3, TAF4B, TARS3, TCF4, TEC, TEK, TLE1, TLE3, TLE4, TLK1, TMCC1, TNK1, TNKS, TP53, TP73, TPD52L1, TPD52L2, TPM2, TRAF3, TRIM17, TRIM3, TRIM5, TRIM55, TRIM63, TRIM67, TSC22D2, TSC22D3, TSSK1B, TXK, TXLNB, UAP1L1, UBA7, UBASH3A, UBE2D2, UBE2D3, UBE2E1, UBE2N, UBE2Q1, UBE2R2, UBP1, UBQLN2, UBQLN4, UCK2, UEVLD, ULK1, UPP1, USF1, USP15, USP21, VRK1, VRK3, WWC2, WWP2, YWHAB, YWHAZ, ZBED11, ZC3H12D, ZKSCAN3, ZMYM3, ZMYM4, ZNF34, ZNF396, ZNF587, ZNRF3
